Gene lists read by software from the paper's tables and supplementary files (Rummagene). Names were converted to human gene symbols, whatever the organism studied; row order is not kept.

Genes (21): ABCA1, CEBPB, CSF2, CXCL10, CYP3A4, GCH1, HMGA2, IER3, KLRC3, KLRK1, MTSS1, NFKB1, NT5E, P4HA3, PLA2G4A, PLA2G4C, RELB, S100A3, TNC, TUBB2B, VDR
Column: pone.0038049.s003.doc-0-Unnamed_0
Caption: to antigen presentation (data now shown) and another is related to inflammation (Figure 6A, **Table S3A**)  (DOC)  Click here for additional data file

Genes (29): ACP2, ANPEP, BID, CASP4, CFLAR, COL4A1, CXCL6, DUSP10, ECE1, EREG, ETS1, GPRC5B, KYNU, MARCHF3, MMP9, MSC, NID2, P4HA2, PLA1A, PLAT, PLAU, PLAUR, PODXL, SRGN, STEAP1, STK17A, TFPI2, VEGFC, XDH
Column: pone.0038049.s003.doc-1-Unnamed_0
Caption: to antigen presentation (data now shown) and another is related to inflammation (Figure 6A, **Table S3A**)  (DOC)  Click here for additional data file

Genes (21): CLDN1, CLDN10, CLDN11, CLDN12, CLDN14, CLDN15, CLDN16, CLDN17, CLDN18, CLDN19, CLDN2, CLDN20, CLDN22, CLDN23, CLDN3, CLDN4, CLDN5, CLDN6, CLDN7, CLDN8, CLDN9
Column: pone.0038049.s001.docx-0-Gene_Symbol
Caption: Claudin 1 siRNA treatment. TNFα has no significant effects on other Claudin family members (**Table S1**)  (DOCX)  Click here for additional data file

Genes (103): ABCA1, ADAM19, ANPEP, B2M, B4GALNT2, B4GALT1, BDKRB1, BDKRB2, BID, C3AR1, CA2, CD274, CD47, CDH2, CEBPB, CFLAR, CHST2, CIB1, CLDN1, COL4A1, CSF2, CSF2RA, CXCL10, CXCL11, CXCL6, EBF1, ECE1, EFNA1, EREG, ETS1, FNDC3B, GSDME, HIVEP2, HLA-A, HLA-G, HMGA2, IER3, IFI16, IFIH1, IFNAR2, IFNGR1, IFNGR2, IL18R1, IL23A, IL32, IL4R, IL7, IRF1, JUNB, KLRC3, KLRK1, MMP9, MR1, MREG, MSC, MTSS1, NAB1, NCK1, NFKB1, NFKBIZ, NID2, NRP2, NT5E, OPTN, PARP9, PCDHB6, PLA2G4A, PLAAT4, PLAT, PLAU, PLAUR, PLPP3, PODXL, PSMB8, PSMB9, PSME1, PSME2, PTGS2, PTPRE, PTPRO, RAB27A, RARRES1, RASGRF2, RASGRP1, RELB, RND1, ROBO1, SDC4, SRGN, STAT5A, TAP1, TAPBP, TDRD6, TFF1, TFPI2, TLR3, TMOD1, TNC, TPBG, VDR, VEGFC, VNN1, XDH
Column: pone.0038049.s002.docx-0-Up-Regulated_Genes
Caption: to Cellular Development, Cellular Movement, Cell-To-Cell Signaling and Interaction, Tumor Morphology and/or Cell Morphology (**Table S2**)  (DOCX)  Click here for additional data file

Paper: PMC3365005
